Paper: PMC5244546 (part 2 of 2)
Source: Rummagene, which extracts columns of genes from supplementary tables. Genes are given as human symbols even where the study used another organism, and not in the table's order.

Column: 13059_2016_1137_MOESM8_ESM.docx-0-Ensemble
Genes (10): TGFBI, DBN1, PLPP3, HOPX, ADGRL2, EOMES, VCAM1, GUK1, GBP1, H3C12

Column: 13059_2016_1137_MOESM8_ESM.docx-0-Gene
Genes (8): TGFBI, DBN1, VCAM1, EOMES, GUK1, H3C12, HOPX, GBP1

Column: 13059_2016_1137_MOESM8_ESM.docx-2-Gene_id
Genes (10): MS4A4A, PLPP3, NIF3L1, HOPX, VCAM1, SLC25A5, TGFBI, TUBG1, TTC28, CTSL

Column: 13059_2016_1137_MOESM8_ESM.docx-2-Gene_symbol
Genes (9): TGFBI, MS4A4A, CTSL, TUBG1, VCAM1, SLC25A5, HOPX, PLPP3, TTC28

Column: 13059_2016_1137_MOESM3_ESM.xlsx-All-gene_name
Genes (267): CCL8, JADE3, CD40, MMP10, FGG, NFIB, HSPB1, LEAP2, CXCL12, PLEKHG1, TDO2, ESF1, RHOB, CAMSAP2, ABCC2, C9, IDO1, CHSY3, DST, CPS1, RBSN, SPRY4, TM4SF1, SGPP1, TINAGL1, FGF7, SELENOP, ORM1, PSD3, FMOD, KDR, CD99, CLDN1, B3GAT1, STC1, CTSL, TMEM26, MNMIP1, TAF13, IGFBP2, PTGR1, SERPINH1, BCL11B, TMEM192, GNAI1, TEK, PMP22, NRP1, NUPR1, PHACTR4, BLMH, C4BPB, PROX1, SGK2, ADCY9, PRPF3, HYAL1, ROBO4, CYP7B1, LYVE1, CCND2, TTC28, DNAAF1, PCDH17, RND3, GAS2L3, ZNF683, KIF2A, TIE1, GJC1, TFEC, IFI6, CD8A, C7, LRP6, LIMCH1, AKAP12, GDPD1, PODXL, HSD17B6, KPLCE, NOS1AP, CXCL13, ANGPTL2, ATP8B1, SYPL1, LAMA5, CDC26, COL4A1, MPIG6B, GRAP2, MME, SEMA7A, KLHL23, CELSR1, FGB, ADAMTS1, NRP2, MMRN2, HP, RIMKLB, NNMT, CREB3L3, ADGRF5, HPR, ASPN, APBB2, AFAP1L1, MDK, CYP3A5, IGF1, PEAK1, SLC38A4, DDAH1, CP, BAAT, C1R, MTURN, DDR2, CCN2, ITLN1, PTPRB, SALL1, MYO1B, CD226, ITIH2, CRYAB, A2M, AURKC, CXCL10, RBPMS, COL4A2, MSR1, FAT1, CEP78, ABCB4, SLAIN1, IL4I1, ABCA6, FCN1, ADAMTS5, ESM1, MPPED2, VGLL3, SELE, HSPA4L, HES1, BEND2, SAA1, KRT18, AMOTL1, LAMB1, SPRED1, ANK2, ADAMTS9, ADH1B, RBMS3, EPB41L2, CNKSR3, SLC7A2, GNG12, ADAMDEC1, SMAD9, SOX7, FGA, C3, NRGN, PLGLB2, ADGRL2, VCAM1, PDGFRA, ERRFI1, PLEKHA4, ENPP1, TFPI, CLMP, ARHGAP29, MPDZ, TCEAL9, APOA2, MCAM, ENPEP, PPFIBP1, TGFBR3, UGT3A1, RAPH1, KIAA1217, HPX, MMP1, CD80, MTTP, PAK3, C1orf54, TEAD1, WDR76, C12orf75, PLA2G2A, ZNF347, IL6ST, RAI14, LIFR, CCN1, SAMD3, ORM2, FRMD6, TF, MIX23, SEMA3A, DSG2, SERPINE1, C1S, EMP2, APOB, PYHIN1, MYO3B, PLK2, PEG10, CCL5, LHFPL6, REP15, NAV2, BATF3, CALCRL, CFH, FLRT2, AADAC, GIPC2, LIPG, FGL1, FITM2, ADGRL4, CCL2, MAP1B, YAP1, IL6, PLS3, EBF1, CFI, SOWAHC, SLC41A2, SPP2, C6, TPMT, LINGO2, TSPAN12, ABCB11, RASSF8, PIEZO2, CX3CR1, GUCY1A2, NLRC3, TLCD2, CDH5, CEP112, TPM2, ABCA9, FZD4, ANGPTL3, SLC16A9, INSR, STXBP5L, PLG, BIRC3, SHE, ADAMTS4, MS4A4A, SWAP70

Column: 13059_2016_1137_MOESM3_ESM.xlsx-All-ensembl_gene_id
Genes (266): IL6ST, ADAMTS1, BATF3, ABCB4, C4BPB, FGL1, MPIG6B, CXCL13, LIFR, RND3, SPP2, EMP2, MMP10, C1S, TCEAL9, ABCC2, ORM2, NLRC3, MMRN2, SOWAHC, GNG12, EPB41L2, TPMT, CD40, CELSR1, REP15, C9, TFEC, GRAP2, CFH, ZNF683, CFI, AADAC, GDPD1, CEP78, TEAD1, SLAIN1, MPPED2, TLCD2, PLS3, MSR1, GNAI1, RIMKLB, LAMA5, PDGFRA, BCL11B, SHE, FGB, STXBP5L, IDO1, MIX23, ERRFI1, DST, CCN1, TIE1, GIPC2, SOX7, ITIH2, CCL5, VGLL3, PSD3, CLMP, TINAGL1, ADAMTS5, GAS2L3, SLC16A9, CCL2, LHFPL6, HSPA4L, SAA1, SLC38A4, ABCA6, TEK, SWAP70, NUPR1, CCND2, MNMIP1, FCN1, CX3CR1, SEMA3A, RHOB, ADGRL2, PLEKHG1, ANGPTL3, C3, PEAK1, LEAP2, TM4SF1, SALL1, BLMH, COL4A2, SYPL1, PRPF3, ADCY9, LAMB1, NRP1, KPLCE, SGPP1, HYAL1, PODXL, ANK2, ABCB11, CREB3L3, SPRY4, INSR, NOS1AP, MYO1B, ADGRF5, FZD4, COL4A1, TDO2, PLK2, C1R, PLGLB2, ATP8B1, CHSY3, CP, APOB, CDH5, RAPH1, TTC28, MAP1B, LYVE1, FGG, BEND2, SLC41A2, CD80, FLRT2, CEP112, DDAH1, FGF7, ITLN1, PAK3, CCL8, SPRED1, PROX1, SERPINH1, PHACTR4, MTTP, PEG10, YAP1, PIEZO2, KIF2A, FAT1, PPFIBP1, MME, PTPRB, CLDN1, CXCL10, KIAA1217, PMP22, ADAMTS4, ADH1B, AMOTL1, A2M, HSPB1, C12orf75, FGA, DNAAF1, ANGPTL2, SELE, RAI14, DSG2, CYP3A5, HSD17B6, CNKSR3, TPM2, CD226, LINGO2, IL6, HPX, JADE3, CTSL, ABCA9, SGK2, APBB2, C7, ADAMDEC1, PCDH17, ZNF347, SAMD3, SEMA7A, AURKC, PLEKHA4, TGFBR3, CD99, TFPI, CDC26, WDR76, PTGR1, TMEM26, RASSF8, IGFBP2, IGF1, CCN2, MCAM, ARHGAP29, ROBO4, UGT3A1, KDR, PYHIN1, ESM1, FITM2, AFAP1L1, PLA2G2A, RBPMS, ESF1, SERPINE1, HPR, AKAP12, STC1, HES1, ADAMTS9, NRP2, TAF13, IL4I1, C6, SMAD9, HP, LIPG, FMOD, CXCL12, IFI6, TF, KRT18, ADGRL4, RBMS3, CD8A, MMP1, NAV2, ENPP1, CYP7B1, MS4A4A, DDR2, C1orf54, NFIB, CAMSAP2, B3GAT1, GUCY1A2, MPDZ, SELENOP, APOA2, TSPAN12, EBF1, ENPEP, GJC1, BAAT, ORM1, MDK, ASPN, RBSN, CRYAB, CPS1, NNMT, MTURN, VCAM1, TMEM192, LRP6, MYO3B, LIMCH1, CALCRL, BIRC3, SLC7A2, PLG, NRGN, FRMD6

Column: 13059_2016_1137_MOESM3_ESM.xlsx-2-Fold-up-gene_name
Genes (213): MSR1, TM4SF1, FGF7, LIFR, SALL1, ADAMDEC1, C1S, PROX1, MMP10, IL6, ITIH2, IGF1, FGA, PODXL, ADAMTS1, ORM2, DSG2, CDC26, PAK3, CCL8, GIPC2, MDK, ENPP1, PIEZO2, APOB, PLA2G2A, KDR, SEMA3A, RASSF8, PLK2, INSR, GUCY1A2, HPX, PTPRB, HSD17B6, SOWAHC, FGL1, TPM2, RBPMS, SLC38A4, MYO1B, PEG10, HYAL1, TLCD2, FRMD6, ESM1, ADAMTS9, GDPD1, ORM1, TAF13, SELE, UGT3A1, CALCRL, TEK, MCAM, CXCL12, TSPAN12, NUPR1, MTTP, LYVE1, CCN2, ABCB4, SLC16A9, SPRY4, SERPINH1, NRP1, IDO1, APBB2, MAP1B, DST, ERRFI1, APOA2, RAI14, HES1, C3, FMOD, ABCB11, CAMSAP2, CFI, ADGRF5, HP, ABCA6, RBMS3, CCN1, ARHGAP29, CNKSR3, BAAT, TDO2, PPFIBP1, ADGRL4, PSD3, CELSR1, CP, PCDH17, VCAM1, A2M, ASPN, CFH, AADAC, MPPED2, LIPG, DNAAF1, NRP2, FLRT2, C9, IL4I1, FGG, TCEAL9, REP15, AURKC, ATP8B1, TPMT, CCL2, CYP7B1, SPRED1, KRT18, MMP1, GNG12, LRP6, IGFBP2, ANGPTL3, C4BPB, PLEKHA4, NAV2, PLG, LEAP2, SPP2, TEAD1, CD80, HPR, SERPINE1, HSPA4L, GJC1, NNMT, COL4A1, PDGFRA, SMAD9, AKAP12, COL4A2, TIE1, ITLN1, NFIB, LIMCH1, FZD4, ADAMTS4, LHFPL6, SHE, ANK2, PLS3, DDAH1, ABCA9, CDH5, CPS1, KIAA1217, SOX7, ENPEP, CXCL13, MPDZ, CEP112, CLDN1, GAS2L3, PMP22, HSPB1, SELENOP, ADAMTS5, FGB, SLC41A2, EMP2, MS4A4A, CTSL, TFPI, ABCC2, PLGLB2, FAT1, BATF3, AMOTL1, CRYAB, CXCL10, TF, SAA1, TINAGL1, ADH1B, FITM2, ANGPTL2, C1orf54, LAMB1, SLC7A2, TTC28, STC1, YAP1, AFAP1L1, MMRN2, CREB3L3, ROBO4, C6, ADGRL2, CLMP, CYP3A5, VGLL3, GNAI1, C1R, C7, LAMA5, ZNF347, KLHL23, NOS1AP, DDR2, MIX23, SGK2, RAPH1, PTGR1, RND3, TMEM26

Column: 13059_2016_1137_MOESM3_ESM.xlsx-2-Fold-up-ensembl_gene_id
Genes (212): NAV2, C6, TDO2, BATF3, YAP1, DSG2, ABCB11, GNG12, ENPEP, PTPRB, C4BPB, HSD17B6, CCN1, ESM1, NUPR1, SPRED1, IGFBP2, ZNF347, CFH, NFIB, ANK2, ADAMTS1, HP, MIX23, MSR1, DNAAF1, CNKSR3, SLC16A9, ABCA9, RAI14, PLS3, GUCY1A2, EMP2, FAT1, SELENOP, SALL1, CCL8, TLCD2, SPP2, HSPA4L, PODXL, PLA2G2A, CALCRL, CXCL10, SMAD9, PDGFRA, GAS2L3, LAMB1, ERRFI1, LYVE1, UGT3A1, AMOTL1, SOWAHC, FGB, LIFR, BAAT, SPRY4, MMP10, DST, LRP6, CLDN1, STC1, PEG10, CELSR1, RASSF8, MS4A4A, KDR, ADAMTS4, SOX7, TFPI, CCN2, LIPG, ADH1B, AURKC, ABCB4, SERPINH1, COL4A2, GDPD1, MPDZ, C1S, RBPMS, MMRN2, PLGLB2, FGA, CREB3L3, IDO1, AKAP12, CDH5, TEAD1, REP15, AFAP1L1, PSD3, RAPH1, SLC7A2, FMOD, TAF13, HYAL1, HSPB1, PROX1, C7, ENPP1, SAA1, NOS1AP, CTSL, LIMCH1, ANGPTL2, DDR2, APBB2, TF, C1orf54, FLRT2, ADGRL4, PTGR1, ADGRL2, CYP3A5, C3, NRP1, RND3, A2M, KIAA1217, CDC26, CCL2, TM4SF1, FGG, SERPINE1, ORM2, ANGPTL3, ADAMTS9, FITM2, CLMP, CP, ABCA6, PLG, APOA2, FZD4, IL6, CYP7B1, SLC38A4, PAK3, PCDH17, MAP1B, DDAH1, TTC28, SELE, TMEM26, SLC41A2, PLEKHA4, ORM1, TEK, C9, TPM2, VCAM1, HES1, PLK2, LHFPL6, CRYAB, RBMS3, FRMD6, HPX, NRP2, CFI, INSR, KRT18, ABCC2, GIPC2, ARHGAP29, ITIH2, CEP112, IGF1, SHE, MMP1, ADAMTS5, FGL1, CXCL13, CPS1, PPFIBP1, CXCL12, IL4I1, ASPN, TCEAL9, MTTP, GNAI1, LEAP2, MPPED2, TPMT, COL4A1, GJC1, MDK, AADAC, TSPAN12, SGK2, FGF7, ITLN1, LAMA5, TIE1, ATP8B1, VGLL3, PMP22, CD80, NNMT, MYO1B, TINAGL1, SEMA3A, APOB, CAMSAP2, MCAM, ADAMDEC1, C1R, ADGRF5, HPR, PIEZO2, ROBO4

Column: 13059_2016_1137_MOESM3_ESM.xlsx-1_5-Fold-up-gene_name
Genes (227): FZD4, HSPA4L, PDGFRA, GNAI1, SPP2, C7, SMAD9, ADGRL2, GAS2L3, PAK3, ROBO4, TFPI, MCAM, DSG2, IL4I1, CAMSAP2, TLCD2, TFEC, ABCB4, ARHGAP29, LIPG, ENPEP, FRMD6, DDR2, APOA2, NNMT, CCL8, IDO1, CNKSR3, LEAP2, DDAH1, CCN1, TTC28, CCL2, TPMT, PLEKHG1, ESM1, ESF1, CTSL, APBB2, CXCL13, RASSF8, LIFR, CLMP, NUPR1, ABCA6, TINAGL1, SERPINE1, TAF13, FMOD, NFIB, RBMS3, ABCB11, CCN2, MAP1B, COL4A1, TPM2, EPB41L2, IFI6, TSPAN12, MS4A4A, SEMA7A, ITIH2, BATF3, GUCY1A2, YAP1, SLC7A2, ADAMTS1, C1S, SGPP1, PLGLB2, PTGR1, AMOTL1, SERPINH1, STC1, GDPD1, CXCL10, C6, ABCA9, ABCC2, ADAMTS4, KRT18, VCAM1, C4BPB, UGT3A1, FGA, ADAMDEC1, TDO2, EBF1, PODXL, KLHL23, TF, CDH5, PLK2, AFAP1L1, CREB3L3, ANGPTL3, MMP1, HPR, CYP7B1, SALL1, HES1, SEMA3A, GNG12, FGG, ORM2, SOWAHC, SPRY4, ANGPTL2, NRP1, MPDZ, NRP2, PMP22, PSD3, ADAMTS9, SLC38A4, KIAA1217, TEAD1, FAT1, RHOB, TM4SF1, ENPP1, LYVE1, MMRN2, JADE3, INSR, FGF7, C9, CD40, PEG10, MIX23, ADGRL4, CLDN1, PPFIBP1, CD80, HPX, RND3, RAI14, PROX1, A2M, CELSR1, IGFBP2, IL6ST, ADGRF5, ZNF347, MDK, SHE, IL6, CP, HSD17B6, LAMB1, COL4A2, HYAL1, DNAAF1, ANK2, RBSN, TCEAL9, ASPN, CYP3A5, PLG, ERRFI1, LIMCH1, FGB, PLEKHA4, SLC41A2, TMEM26, SGK2, C1orf54, CPS1, TEK, RBPMS, LRP6, PLA2G2A, KDR, FGL1, GJC1, GIPC2, NAV2, MSR1, HP, CFH, IGF1, CALCRL, CEP112, FLRT2, ORM1, SPRED1, PCDH17, MTTP, PTPRB, TMEM192, ITLN1, SELENOP, TIE1, SLC16A9, C1R, CRYAB, AKAP12, APOB, CXCL12, VGLL3, LAMA5, LHFPL6, SELE, MPPED2, AADAC, DST, CFI, MMP10, FITM2, SAA1, ADH1B, BAAT, PIEZO2, EMP2, ADAMTS5, SOX7, ATP8B1, CDC26, PLS3, REP15, AURKC, MYO1B, RAPH1, NOS1AP, C3, HSPB1

Column: 13059_2016_1137_MOESM3_ESM.xlsx-1_5-Fold-up-ensembl_gene_id
Genes (226): CD40, PCDH17, CCL8, ADAMDEC1, CCL2, AMOTL1, C9, ZNF347, APBB2, FGG, EBF1, COL4A2, CALCRL, GNAI1, ABCB11, MTTP, CDH5, IFI6, NUPR1, CXCL12, PLEKHG1, TAF13, SEMA3A, ENPEP, CFH, ITLN1, SHE, FLRT2, HSD17B6, FMOD, CLDN1, TSPAN12, CELSR1, TPMT, CFI, TPM2, TCEAL9, FGL1, ATP8B1, GUCY1A2, SGPP1, BATF3, PDGFRA, ADGRF5, MDK, ABCA9, FRMD6, FITM2, ESF1, EPB41L2, ADAMTS9, FGF7, CPS1, MPPED2, CNKSR3, TTC28, TFEC, CP, APOB, ESM1, FZD4, AADAC, C1orf54, SPP2, LAMA5, COL4A1, CDC26, ANGPTL2, NNMT, CCN1, PLG, LHFPL6, ASPN, SPRED1, ROBO4, KRT18, MCAM, PMP22, SOX7, ITIH2, TEAD1, INSR, GAS2L3, HPX, LIPG, TM4SF1, LEAP2, ADGRL4, TDO2, LIFR, CRYAB, SMAD9, ADAMTS4, ORM2, PLS3, C3, DDAH1, HES1, GIPC2, ARHGAP29, SLC16A9, MPDZ, RASSF8, SALL1, LRP6, MS4A4A, SPRY4, MAP1B, IL4I1, TF, LAMB1, ABCA6, RBMS3, IL6ST, DST, PEG10, TIE1, SEMA7A, ABCB4, KIAA1217, ORM1, SAA1, PLK2, C1S, ERRFI1, PAK3, EMP2, C6, TMEM192, KDR, AFAP1L1, GJC1, NFIB, PODXL, UGT3A1, MMRN2, LIMCH1, ABCC2, C1R, YAP1, DDR2, TFPI, HP, RHOB, VCAM1, PTPRB, IGFBP2, REP15, GNG12, HSPB1, CYP7B1, ADAMTS1, C4BPB, HYAL1, TMEM26, SLC41A2, PLGLB2, ANGPTL3, SLC7A2, VGLL3, PLA2G2A, SGK2, SERPINH1, STC1, FGB, HPR, MIX23, CYP3A5, JADE3, RAPH1, PIEZO2, DSG2, SELENOP, SLC38A4, BAAT, RAI14, NRP1, SOWAHC, C7, CTSL, PTGR1, IDO1, PROX1, PLEKHA4, NAV2, MYO1B, PPFIBP1, RBPMS, LYVE1, HSPA4L, CAMSAP2, RND3, FAT1, CD80, ADGRL2, NRP2, ANK2, TINAGL1, ADAMTS5, SELE, CEP112, APOA2, IGF1, NOS1AP, RBSN, TLCD2, MMP1, AURKC, SERPINE1, ENPP1, MSR1, CLMP, CXCL10, PSD3, MMP10, CCN2, DNAAF1, AKAP12, FGA, CREB3L3, A2M, IL6, GDPD1, ADH1B, TEK, CXCL13

Column: 13059_2016_1137_MOESM3_ESM.xlsx-1_5-Fold-down-gene_name; 13059_2016_1137_MOESM3_ESM.xlsx-1_5-Fold-down-ensembl_gene_id
Genes (23): BEND2, PYHIN1, BCL11B, MPIG6B, C12orf75, MTURN, ADCY9, CCL5, NRGN, STXBP5L, FCN1, CD8A, MYO3B, ZNF683, KPLCE, LINGO2, TGFBR3, MNMIP1, CX3CR1, B3GAT1, SAMD3, CHSY3, MME

Column: 13059_2016_1137_MOESM3_ESM.xlsx-Sheet1-AADAC; 13059_2016_1137_MOESM3_ESM.xlsx-Sheet1-ENSG00000114771
Genes (9): FGL1, FGB, TDO2, ITIH2, FGA, FGG, CFI, SLC38A4, CLDN1
